Paper: PMC5906695
Gene lists read by software from the paper's tables and supplementary files (Rummagene). Names were converted to human gene symbols, whatever the organism studied; row order is not kept.

Column: 41467_2018_3828_MOESM5_ESM.xlsx-SData4-Supplementary_Data_4_Epigenetic_Features_For_Lasso_Selection
Caption: chromatin features, 133 transcription factor binding profiles, and DNA replication timing profiles (Supplementary Data **2**)  Supplementary Data 2
Genes (103): ATF3, BATF, BCL11A, BCL3, BCLAF1, BDP1, BHLHE40, BRCA1, BRF1, BRF2, CCNT2, CEBPB, CHD2, CTBP2, CTCF, CTCFL, E2F1, E2F4, E2F6, EBF1, EGR1, ELF1, ELK4, ETS1, FOSL1, FOSL2, FOXA1, FOXA2, GATA2, GATA3, GTF2B, GTF2F1, GTF3C2, HDAC2, HEY1, HMGN3, HNF4A, HNF4G, HSF1, IRF1, IRF3, IRF4, JUND, KAT2A, MAFF, MAFK, MAX, MEF2A, MEF2C, MXI1, NANOG, NELFE, NFE2, NFYA, NFYB, NR2C2, NRF1, PBX3, POLR3A, POU2F2, POU5F1, PPARGC1A, PRDM1, RAD21, REST, RFX5, RXRA, SIRT6, SIX5, SMARCA4, SMARCB1, SMARCC1, SMARCC2, SMC3, SP1, SP2, SPI1, SREBF1, SREBF2, SRF, STAT1, STAT2, STAT3, SUPT20H, SUZ12, TAF1, TAF7, TAL1, TBP, TCF12, TCF4, THAP1, USF1, USF2, WRNIP1, XRCC4, YY1, ZBTB33, ZBTB7A, ZEB1, ZNF143, ZNF274, ZZZ3
